Paper: PMC11437151
Source: Rummagene, which extracts columns of genes from supplementary tables. Genes are given as human symbols even where the study used another organism, and not in the table's order.

Column: 41598_2024_72687_MOESM2_ESM.xlsx-1-Genes
Genes (5): BRAF, BRCA2, CHEK2, FBXW7, TP53

Column: 41598_2024_72687_MOESM2_ESM.xlsx-2-Genes
Genes (6): ALK, APC, ARID1A, CHEK2, POLE, TP53

Column: 41598_2024_72687_MOESM2_ESM.xlsx-3-Genes
Genes (7): ARID1A, BRAF, GNA11, NOTCH1, PIK3CA, SMAD4, SMARCB1

Column: 41598_2024_72687_MOESM2_ESM.xlsx-8-Genes
Genes (5): APC, BRAF, PIK3CA, SMAD4, TP53

Column: 41598_2024_72687_MOESM2_ESM.xlsx-9-Genes
Genes (5): ARID1A, CTNNB1, PIK3CA, PTEN, RB1

Column: 41598_2024_72687_MOESM2_ESM.xlsx-11-Genes
Genes (9): APC, ERBB2, FAT1, GATA3, KIT, KRAS, RET, SMARCA4, TP53

Column: 41598_2024_72687_MOESM2_ESM.xlsx-12-Genes
Genes (14): BRAF, CHEK1, FAT1, FBXW7, FGFR3, GNAQ, GNAS, KEAP1, MTOR, PIK3CA, PTEN, RET, SMARCB1, TP53

Column: 41598_2024_72687_MOESM2_ESM.xlsx-15-Genes
Genes (7): ALK, APC, ATM, KRAS, POLE, SMAD4, TP53

Column: 41598_2024_72687_MOESM2_ESM.xlsx-16-Genes
Genes (6): APC, CHEK2, NOTCH1, PDGFRA, PIK3CA, TP53

Column: 41598_2024_72687_MOESM2_ESM.xlsx-17-Genes
Genes (7): ARID1A, BRAF, CDK12, CTNNB1, GNAQ, PTCH1, TP53

Column: 41598_2024_72687_MOESM2_ESM.xlsx-18-Genes
Genes (6): ATR, BRAF, FAT1, GNAS, MTOR, TP53

Column: 41598_2024_72687_MOESM2_ESM.xlsx-19-Genes
Genes (6): ALK, APC, ATR, CHEK2, KRAS, MTOR

Column: 41598_2024_72687_MOESM2_ESM.xlsx-20-Genes
Genes (20): AKT1, BRCA2, CDK12, CIC, ERBB2, ESR1, FAT1, FBXW7, GATA3, GNA11, GNAS, KEAP1, MAP2K1, MTOR, NOTCH1, NTRK1, NTRK3, PTCH1, SMARCA4, TP53

Column: 41598_2024_72687_MOESM2_ESM.xlsx-24-Genes
Genes (8): FAT1, FBXW7, KRAS, NOTCH1, PIK3R1, POLE, SMAD4, TP53
